Paper: PMC9548632
Gene lists read by software from the paper's tables and supplementary files (Rummagene). Names were converted to human gene symbols, whatever the organism studied; row order is not kept.

Column: DataSheet1.xlsx-Sheet1-Gene_Symbol
Caption: Click here for additional data file
Genes (221): AMBRA1, APOL1, ARNT, ARSA, ARSB, ATF4, ATF6, ATG10, ATG101, ATG12, ATG13, ATG14, ATG16L1, ATG16L2, ATG2A, ATG2B, ATG3, ATG4A, ATG4B, ATG4C, ATG4D, ATG5, ATG7, ATG9A, ATG9B, ATIC, BAG1, BAG3, BAK1, BAX, BCL2, BCL2L1, BECN1, BID, BIRC5, BIRC6, BNIP1, BNIP3, BNIP3L, CALCOCO2, CAMKK2, CANX, CAPN1, CAPN10, CAPN2, CAPNS1, CASP1, CASP3, CASP4, CASP8, CCL2, CCR2, CD46, CDKN1A, CDKN1B, CDKN2A, CFLAR, CHMP2B, CHMP4B, CLN3, CTSB, CTSD, CTSL, CX3CL1, CXCR4, DAPK1, DAPK2, DDIT3, DIRAS3, DLC1, DNAJB1, DNAJB9, DRAM1, EDEM1, EEF2, EEF2K, EGFR, EIF2AK2, EIF2AK3, EIF2S1, EIF4EBP1, EIF4G1, ERBB2, ERN1, ERO1A, FADD, FAS, FKBP1A, FKBP1B, FOS, FOXO1, FOXO3, GAA, GABARAP, GABARAPL1, GABARAPL2, GAPDH, GNAI3, GOPC, GRID1, GRID2, HDAC1, HDAC6, HGS, HIF1A, HSP90AB1, HSPA5, HSPA8, HSPB8, IFNG, IKBKB, IKBKE, IL24, IRGM, ITGA3, ITGA6, ITGB1, ITGB4, ITPR1, KIF5B, KLHL24, LAMP1, LAMP2, MAP1LC3A, MAP1LC3B, MAP1LC3C, MAP2K7, MAPK1, MAPK3, MAPK8, MAPK8IP1, MAPK9, MBTPS2, MLST8, MTMR14, MTOR, MYC, NAF1, NAMPT, NBR1, NCKAP1, NFE2L2, NFKB1, NKX2-3, NLRC4, NPC1, NRG1, NRG2, NRG3, P4HB, PARP1, PEA15, PELP1, PEX14, PEX3, PIK3C3, PIK3R4, PINK1, PPP1R15A, PRKAB1, PRKAR1A, PRKCD, PRKCQ, PRKN, PTEN, PTK6, RAB11A, RAB1A, RAB24, RAB33B, RAB5A, RAB7A, RAC1, RACK1, RAF1, RB1, RB1CC1, RELA, RGS19, RHEB, RPS6KB1, RPTOR, RUBCN, SAR1A, SERPINA1, SESN2, SH3GLB1, SIRT1, SIRT2, SPHK1, SPNS1, SQSTM1, ST13, STK11, SUPT20H, TBK1, TM9SF1, TMEM74, TNFSF10, TP53, TP53INP2, TP63, TP73, TSC1, TSC2, TUSC1, ULK1, ULK2, ULK3, USP10, UVRAG, VAMP3, VAMP7, VEGFA, VMP1, WDFY3, WDR45, WDR45B, WIPI1, WIPI2, ZFYVE1
